Source: Rummagene, which extracts columns of genes from supplementary tables. Genes are given as human symbols even where the study used another organism, and not in the table's order.

Genes (30): ADA2, AREG, CA12, CD27, CD276, CDH1, CHAD, DLL1, DSC2, EFNA4, GDF15, GFRA1, HAVCR1, IL1R1, KLK4, KLRB1, LGALS4, LIFR, MUC13, NEFL, PLA2G7, PLXNB2, REG4, REN, SCARA5, SPINK1, SPINK4, TNFRSF11A, TNFRSF1A, VSIG4
Column: 41467_2025_64634_MOESM1_ESM.pdf-4-Proteins

Genes (30): AREG, CA12, CD27, CD276, DCBLD2, DLL1, DSC2, EDA2R, EFNA4, EPHA2, GDF15, HAVCR1, IL1R1, KLK4, KLRB1, LAYN, LGALS4, NEFL, PIK3IP1, PLA2G7, REG1A, REG4, REN, SCARA5, SPINK1, SPINK4, TFF3, TNFRSF11A, TNFRSF1A, VSIG4
Column: 41467_2025_64634_MOESM1_ESM.pdf-5-Proteins

Genes (30): CA12, CD27, CD276, CKAP4, CKB, DLL1, EDA2R, EFNA1, EFNA4, EPHA2, EPHB4, FAM3C, GDF15, GFRA1, IGFBP2, IGFBP4, KLK4, LAYN, NEFL, OGN, PIK3IP1, REG1A, SCARA5, SPINK1, SPINK4, TFF3, TGFBR2, TNFRSF14, TNFRSF1A, VSIG4
Column: 41467_2025_64634_MOESM1_ESM.pdf-6-Proteins

Genes (30): AREG, CA12, CD27, CD276, DCBLD2, DLL1, DSC2, EFNA4, EPHA2, FGFBP1, GDF15, HAVCR1, IGFBP3, IL1R1, KLK4, KLRB1, LGALS4, NEFL, PLA2G7, PLXNB2, REG1A, REG4, REN, SPINK1, SPINK4, SPOCK1, TFF3, TNFRSF11A, TNFRSF1A, VSIG4
Column: 41467_2025_64634_MOESM1_ESM.pdf-7-Proteins

Genes (21): AFM, CA12, CCN3, CD276, CELA2A, CELA3A, CKB, COL6A3, CPA1, CTRB1, CTRC, GFRA1, GHR, GUCA2A, IGFBP2, KLK4, LAYN, NBL1, SCARA5, TNFRSF19, WNT9A
Column: 41467_2025_64634_MOESM1_ESM.pdf-8-Proteins

Genes (8): CTRL, DCBLD2, EPHA2, JAM2, NECTIN4, OGN, SLITRK2, TGFBR2
Column: 41467_2025_64634_MOESM1_ESM.pdf-9-EPHB4

Genes (30): AREG, CA12, CD27, CD276, DCBLD2, DLL1, DSC2, EDA2R, EFNA1, EFNA4, EPHA2, GDF15, HAVCR1, IGFBP4, IL1R1, KLK4, KLRB1, LAYN, LGALS4, NEFL, PIK3IP1, PLA2G7, REG1A, REG4, SPINK1, SPINK4, TFF3, TNFRSF11A, TNFRSF1A, VSIG4
Column: 41467_2025_64634_MOESM1_ESM.pdf-10-Proteins

Genes (30): AREG, CA12, CD27, CD276, CD74, CKAP4, DLL1, EDA2R, EFNA4, EPHA2, EPHB4, GDF15, GFRA1, IGFBP3, KLK4, KRT19, LAYN, NEFL, OGN, PIK3IP1, PLA2G7, REG1A, REN, SCARA5, SEL1L, SPINK4, SPON2, TGFBR2, TNFRSF1A, VSIG4
Column: 41467_2025_64634_MOESM1_ESM.pdf-11-Proteins

Genes (30): ANGPTL7, AOC1, CD109, CD70, CHIT1, CHRM1, CLGN, CTSF, ERBB2, FCRL1, FRZB, GFAP, IGHMBP2, IL3, ITGAM, L1CAM, MCAM, MTPN, NAAA, PPP1R12B, PRKD2, RIGI, RSPO1, SLAMF6, SMARCA2, SWAP70, TNFSF8, VEGFD, ZBP1, ZNF174
Column: 41467_2025_64634_MOESM1_ESM.pdf-12-Proteins

Genes (30): AREG, CA12, CD27, CD276, CLMP, DLL1, EDA2R, EFNA1, EFNA4, EPHA2, EPHB4, FAM3C, GDF15, GFRA1, IGFBP4, JAM2, KLK4, LAYN, NEFL, PIK3IP1, PLA2G7, REG1A, REN, SCARF2, SPINK1, SPINK4, TFF3, TGFBR2, TNFRSF1A, VSIG4
Column: 41467_2025_64634_MOESM1_ESM.pdf-13-Proteins

Genes (30): CA12, CD27, CD276, CTRC, DCBLD2, DLL1, DSC2, EFNA4, EPHA2, FGFBP1, GDF15, GFRA1, HAVCR1, IGFBP3, IL17C, KLK4, LGALS4, MUC13, NEFL, PLA2G7, PON3, REG1A, REG4, REN, SCARA5, SPINK1, SPINK4, SPOCK1, TFF3, VSIG4
Column: 41467_2025_64634_MOESM1_ESM.pdf-14-Proteins

Genes (30): ADAMTS8, AOC3, BGN, CBLN4, CDH6, CEACAM3, CGA, CHIT1, CNTN1, CNTN4, CNTN5, COX5B, CST5, ENG, FAP, FCRL1, FCRL2, FLRT2, FRZB, IL2, LGALS3, NPTX1, PEAR1, PNLIPRP2, PRSS2, PVR, ROBO2, SCARF2, SLAMF6, ZBTB17
Column: 41467_2025_64634_MOESM1_ESM.pdf-15-Proteins

Genes (30): ADGRG2, APOC1, BCAN, CCL3, CCL7, CD300E, CD4, CKB, CRH, FGFBP1, GDF15, IGFBP2, IL6, ITGAV, LEPR, LILRA5, LRTM2, NPTXR, OGN, OMG, PON3, RNASE1, RTN4R, SCARB2, SIGLEC1, SLITRK1, TFRC, TNFRSF10A, TPP1, VSIG4
Column: 41467_2025_64634_MOESM1_ESM.pdf-16-Proteins

Genes (30): AGRN, ATRAID, CCL3, CD300E, CD79B, CEACAM21, CFD, CKAP4, CSF1, CST3, CTHRC1, FABP4, FSTL1, FSTL3, HAVCR2, LAIR1, LILRA5, NPC2, PALM2AKAP2, PON3, PRAP1, PSAP, RELT, SEL1L, SERPINF1, SIGLEC1, TFF1, TNFRSF10A, TPP1, VSIG4
Column: 41467_2025_64634_MOESM1_ESM.pdf-17-Proteins

Genes (8): ADGRG1, CCL21, CTSL, FGFBP1, HYAL1, MSR1, OMD, SPON1
Column: 41467_2025_64634_MOESM1_ESM.pdf-18-Proteins

Genes (21): APOL1, CD160, CD300C, CD300LF, CES1, CHIT1, CLEC4D, CPM, CTSS, CTSZ, DSC2, EFNA1, EPHB6, IL12B, KLRB1, NCR1, OMD, PLA2G10, PRRT3, TNFRSF1A, ULBP2
Column: 41467_2025_64634_MOESM1_ESM.pdf-19-Proteins; 41467_2025_64634_MOESM4_ESM.xlsx-Fig_2f-g-Proteins_4

Genes (30): ACVRL1, AGRN, APOC1, ASGR1, ATRAID, BPIFB2, CCL3, CD300E, CD74, CD79B, CEACAM21, COL6A3, CSF1, FABP4, FOLR2, FSTL3, GOLM2, HAVCR2, LAIR1, LILRA5, MSR1, NPC2, PRSS53, PSAP, REN, RNASE6, SIGLEC1, TNFRSF10A, TNFRSF10B, TPP1
Column: 41467_2025_64634_MOESM1_ESM.pdf-20-Proteins

Genes (29): ADGRG2, CD28, CD300C, CD300LF, CD5, CD7, CGA, CLMP, CTHRC1, CTSS, DSC2, EFNA1, EPHB6, FABP4, FCER2, FOLR2, IGFBP3, IL12B, KIRREL2, LRRN1, MMP3, PDCD1, PRG2, SMOC2, TNFRSF4, TNFRSF8, TNFRSF9, ULBP2, XG
Column: 41467_2025_64634_MOESM1_ESM.pdf-21-Proteins

Genes (28): AGRN, ATRAID, CCL3, CCL7, CEACAM21, CKAP4, CSF1, CTHRC1, CXCL16, FOLR2, FSTL1, GSTA1, KYNU, LILRA5, LMNB2, MRC1, NPC2, PALM2AKAP2, PLA2G10, PON3, PRAP1, PSAP, SEL1L, SETMAR, SIGLEC1, TCL1A, TNFRSF10C, VSIG4
Column: 41467_2025_64634_MOESM1_ESM.pdf-22-Proteins; 41467_2025_64634_MOESM4_ESM.xlsx-Fig_2f-g-Proteins_7

Genes (30): ADM, AGRN, ASGR1, B2M, BPIFB2, C1QTNF1, CCL15, CD300E, CD79B, CFD, CHRDL1, COL18A1, CSF1, CST3, DPY30, FABP4, FSTL3, LAIR1, LILRA5, NPC2, PILRB, PON3, PRRT3, RELT, RETN, SIGLEC1, SNCG, TFF1, TNFRSF10A, TPP1
Column: 41467_2025_64634_MOESM1_ESM.pdf-23-Proteins

Genes (18): BCAN, CCL27, CCL3, CCL7, CD163, CD4, CKB, CXCL16, FOLR2, IGFBP2, IL19, IL5RA, ITGAV, MMP7, OGN, RTN4R, SIGLEC1, TNFRSF13B
Column: 41467_2025_64634_MOESM1_ESM.pdf-24-Proteins; 41467_2025_64634_MOESM4_ESM.xlsx-Fig_2f-g-Proteins_9

Genes (31): ADGRG2, CD28, CD300C, CD300LF, CD5, CD7, CGA, CLMP, CTHRC1, CTSS, DSC2, EFNA1, EPHB6, FABP4, FCER2, FOLR2, IGFBP3, IL12B, KIRREL2, LRRN1, MMP3, PDCD1, PON3, PRG2, RPE, SMOC2, TNFRSF4, TNFRSF8, TNFRSF9, ULBP2, XG
Column: 41467_2025_64634_MOESM1_ESM.pdf-26-Proteins

Genes (30): ADGRG1, APOC1, AREG, CCL20, CCL3, CCL7, CCN4, CCN5, CD300E, CKB, COL6A3, DCXR, EPS8L2, FABP1, GDF15, GSTA1, IGFBP2, IGFBP7, IL17RB, IMMT, OCLN, OGN, PON3, PRAP1, PRSS8, SEL1L, SLAMF7, SPINK4, TNFRSF10A, VSIG2
Column: 41467_2025_64634_MOESM1_ESM.pdf-27-Proteins

Genes (13): ADGRG1, ANGPTL4, CD160, CD300LF, CD8A, CEACAM21, CXCL16, DSC2, EFNA1, INHBB, KLRB1, RPE, UMOD
Column: 41467_2025_64634_MOESM1_ESM.pdf-28-Proteins

Genes (11): ADGRG2, CCL3, CHAD, FAM3D, IGFBP2, ITGA11, ITGAV, NPTXR, PON3, SLITRK1, VSIG4
Column: 41467_2025_64634_MOESM1_ESM.pdf-29-Proteins

Genes (5): CCL21, CCL8, CHAD, OMD, RPE
Column: 41467_2025_64634_MOESM1_ESM.pdf-30-Proteins

Genes (30): ADGRG1, ADGRG2, AFP, APOD, APOM, B4GAT1, CPM, CRHBP, DMP1, DNER, EPHA1, FABP1, FGFBP1, GCG, GDF15, HSD11B1, IL18R1, KLRB1, MATN3, NPY, OMD, PON3, PRAP1, PRCP, PTPRH, PTPRZ1, RTN4R, TNXB, UMOD, WIF1
Column: 41467_2025_64634_MOESM1_ESM.pdf-31-Proteins

Genes (30): ADAMTS13, AFM, BPIFB2, CDHR5, CES1, CFP, CHGB, CKB, DCXR, FBLN2, FCN2, FGL1, GH1, GHR, GSTA1, HRC, IGFBP2, IL17RB, ITIH3, LDLR, LEPR, LTBP2, MCAM, MEP1B, NEFL, SLC39A14, TACSTD2, TIMP4, WFIKKN1, WNT9A
Column: 41467_2025_64634_MOESM1_ESM.pdf-32-Proteins

Genes (18): AGRP, BTN3A2, CDH2, CES1, CPM, DNER, ELN, ESAM, GHRL, ITGA2, KLRB1, PRRT3, PRSS8, RNASET2, SIGLEC8, TFRC, TIMP4, TNXB
Column: 41467_2025_64634_MOESM1_ESM.pdf-33-Proteins

Genes (30): ADGRG1, ADGRG2, AFM, BPIFB2, CDHR5, CFP, CHGB, CKB, CPM, CRHBP, EPHA1, GHR, GSTA1, HSD11B1, IGFBP2, IL18R1, ITIH3, LDLR, LEPR, MATN3, NPY, OMD, PON3, PRAP1, PRCP, PTPRH, RTN4R, TACSTD2, TIMP4, WIF1
Column: 41467_2025_64634_MOESM1_ESM.pdf-34-Proteins

Genes (20): B2M, CD163, CD276, CD4, CD48, CD5, CD83, CD86, CD8A, CSF1, FAS, GZMB, HAVCR2, IL15, IL2RA, LGALS9, PDCD1, PDCD1LG2, TNFRSF4, TNFRSF9
Column: 41467_2025_64634_MOESM1_ESM.pdf-35-Proteins

Genes (20): ANXA5, AOC3, CCL11, CCL20, CCL8, CD274, CD28, CD7, CTSS, CX3CL1, IL10, IL12RB1, IL1R1, IL4R, LAMP1, MRC1, MSR1, SLAMF1, TNFRSF1B, VCAM1
Column: 41467_2025_64634_MOESM1_ESM.pdf-36-Proteins

Genes (20): AFP, ANPEP, AREG, AXL, CDH1, CDH2, CHI3L1, COL1A1, ELN, EPHA2, FGFR2, HAVCR1, IGF1R, LCN2, MMP12, MMP7, NGFR, PGF, PLAU, TIMP2
Column: 41467_2025_64634_MOESM1_ESM.pdf-37-Proteins

Genes (20): C1QA, CCL21, CLEC7A, DPP4, FGF16, FGF5, IFNGR1, IL18R1, ITGA2, LGALS3, MMP3, NOTCH1, SCARB2, SIGLEC1, TEK, TFRC, TGFA, THY1, TIMP1, TNFSF11
Column: 41467_2025_64634_MOESM1_ESM.pdf-38-Proteins

Genes (30): ANGPTL4, AOC3, BCAN, BGLAP, CD276, CD8A, CDH1, CHAD, CHRDL2, COL15A1, CPA1, CREG1, DCBLD2, DDX4, DPP6, FGFBP1, GDF15, IL1R1, LTA4H, MIA, MUC13, NCAM2, NEFL, PLA2G7, PLXNB2, REN, RTBDN, SPOCK1, TGFBI, WIF1
Column: 41467_2025_64634_MOESM1_ESM.pdf-39-Proteins

Genes (30): ADA2, ADAM15, ADGRE5, AOC3, BOC, CCN3, CD46, CD55, CD59, CDH1, CLEC1A, COL4A1, COL6A3, CST3, DCN, GAS6, GDF15, HSPG2, IL18BP, IL6ST, LRP11, LTBP2, MCAM, NOTCH1, NRP1, PDGFRA, PLXNB2, PTGDS, TCN2, XG
Column: 41467_2025_64634_MOESM1_ESM.pdf-42-Proteins

Genes (15): C1QTNF1, CD59, COL18A1, EFEMP1, FABP4, GSTA1, GUSB, IGFBP6, NPTXR, PLAT, REN, SEMA3F, SPON2, TIMP1, TNFRSF10C
Column: 41467_2025_64634_MOESM1_ESM.pdf-43-Proteins; 41467_2025_64634_MOESM4_ESM.xlsx-Fig_6a-b-Proteins_1

Genes (30): ACOX1, ACTA2, ADAM15, BOC, CA5A, CGREF1, CHIT1, CLC, CLEC1A, CLUL1, EDIL3, FCRL1, GDF15, GPNMB, GUSB, HSPG2, LEP, LRP11, MCFD2, OSMR, PI3, PLA2G2A, PLXNB2, QPCT, REN, RETN, SFTPD, SIGLEC7, VSTM2L, XG
Column: 41467_2025_64634_MOESM1_ESM.pdf-44-Proteins

Genes (800): ABCA2, ACAN, ACE, ACE2, ACP1, ACP5, ACTA2, ACTN2, ACVRL1, ACY1, ACY3, ADA2, ADAM12, ADAM15, ADAM22, ADAM23, ADAM8, ADAM9, ADAMTS8, ADAMTSL2, ADGRB3, ADGRD1, ADGRE1, ADGRE2, ADGRE5, ADGRG1, ADGRG2, ADM, AFM, AFP, AGR2, AGRN, AHNAK2, AK1, ALCAM, AMBP, AMIGO2, AMY2A, AMY2B, ANG, ANGPT2, ANGPTL2, ANGPTL3, ANGPTL4, ANGPTL7, ANPEP, ANXA10, ANXA5, AOC3, APLP1, APOA1, APOA2, APOA4, APOC1, APOD, APOE, APOF, APOH, APOM, AREG, ARHGEF5, ASGR1, ASGR2, ATP1B3, ATRAID, AXL, B2M, B3GNT7, B4GALT1, B4GAT1, BAIAP2, BAMBI, BCAM, BCAN, BCL2L11, BGLAP, BLMH, BMPER, BOC, BSG, BST2, BTN2A1, BTN3A2, C1QA, C1QL2, C1QTNF1, C1QTNF5, C1RL, C1orf56, C2, C7, CA12, CA9, CALB2, CALCA, CARHSP1, CBLIF, CCDC80, CCL11, CCL14, CCL15, CCL16, CCL20, CCL21, CCL25, CCL27, CCL3, CCL7, CCN3, CCN4, CCN5, CCS, CD101, CD109, CD14, CD160, CD163, CD164, CD1C, CD200, CD207, CD22, CD244, CD27, CD274, CD276, CD28, CD300A, CD300C, CD300E, CD300LF, CD300LG, CD302, CD38, CD4, CD40, CD46, CD48, CD5, CD55, CD59, CD7, CD70, CD72, CD74, CD79B, CD80, CD83, CD8A, CD93, CD99, CD99L2, CDCP1, CDH1, CDH15, CDH17, CDH2, CDH3, CDH5, CDH6, CDHR5, CDON, CEACAM20, CEACAM21, CEACAM5, CELA2A, CELA3A, CES2, CFB, CGA, CGREF1, CHAD, CHCHD10, CHGA, CHI3L1, CHRDL1, CILP, CKAP4, CKB, CLEC14A, CLEC1A, CLEC3B, CLEC4D, CLEC4G, CLEC5A, CLEC6A, CLEC7A, CLMP, CLPS, CLSTN2, CLUL1, CNDP1, CNTN1, CNTN2, CNTN3, CNTN4, CNTN5, COL15A1, COL18A1, COL1A1, COL4A1, COL6A3, COLEC12, COMP, CPA1, CPA2, CPA4, CPB1, CPE, CPM, CPOX, CPVL, CPXM2, CR1, CR2, CREG1, CRELD1, CRELD2, CRH, CRHBP, CRIM1, CRIP2, CRISP2, CRISP3, CRLF1, CRTAC1, CRTAM, CSF1, CSF1R, CSRP3, CST3, CST7, CTHRC1, CTRB1, CTRC, CTRL, CTSD, CTSE, CTSL, CTSO, CTSS, CTSZ, CX3CL1, CXADR, CXCL16, CXCL17, CXCL8, CXCL9, CYTL1, DAG1, DCBLD2, DCN, DDI2, DDR1, DKK4, DLL1, DMD, DMP1, DNER, DNM3, DPEP1, DPP6, DPT, DPY30, DRAXIN, DSC2, DSCAM, DSG2, DSG4, DTNB, ECE1, EDA2R, EDN1, EFCAB14, EFEMP1, EFNA1, EFNA4, ENAH, ENO3, ENTPD5, EPHA1, EPHA2, EPHB4, EPHB6, EPO, EPS8L2, ERBB4, ERMAP, ESAM, F13B, F2, F2R, F3, F9, FABP1, FABP2, FABP3, FABP4, FABP9, FAM3B, FAM3C, FAM3D, FAS, FBLN2, FCAMR, FCAR, FCER2, FCN2, FCRL2, FCRL5, FCRL6, FCRLB, FDX2, FGF16, FGF21, FGF23, FGF5, FGFBP1, FGFBP2, FGFBP3, FGFR2, FGL1, FLRT2, FN1, FOLR1, FOLR2, FSTL1, FSTL3, GALNT10, GALNT2, GALNT3, GART, GAS6, GASK1A, GAST, GCG, GCNT1, GDF15, GDNF, GFRA1, GFRA2, GGT5, GH1, GHR, GHRL, GIMAP7, GIPC2, GM2A, GNPDA2, GOLM2, GOT1, GP2, GPA33, GPC1, GPC5, GPNMB, GPR37, GPRC5C, GRN, GRPEL1, GSN, GUCA2A, GYS1, GZMB, HAO1, HAVCR1, HAVCR2, HEG1, HEPH, HGF, HIP1R, HPGDS, HRG, HSD11B1, HSPB6, HSPG2, HYAL1, HYOU1, ICAM1, ICAM2, ICAM3, IFI30, IFNGR1, IFNGR2, IGF1R, IGF2R, IGFBP2, IGFBP3, IGFBP4, IGFBP6, IGFBP7, IGFBPL1, IGSF3, IGSF8, IL10, IL10RB, IL12B, IL12RB1, IL13RA1, IL15, IL15RA, IL17A, IL17C, IL17RA, IL18, IL18BP, IL18R1, IL18RAP, IL19, IL1R1, IL1R2, IL1RN, IL2RA, IL33R, IL4R, IL5RA, IL6, IL6R, IL6ST, IMMT, INHBB, INSL4, INSL5, ISM2, ITGA11, ITGA2, ITGA5, ITGA6, ITGAM, ITGAV, ITGB2, ITGB6, ITGB7, ITGBL1, ITIH3, JAM2, KAZALD1, KIF1C, KIRREL2, KLB, KLK11, KLK14, KLK4, KLK7, KLRB1, KLRD1, KLRK1, KRT18, KRT19, KRT5, KRT8, KYAT1, LAG3, LAIR1, LAIR2, LAMB1, LAMP1, LAYN, LBP, LCN15, LCN2, LEP, LEPR, LETM1, LGALS1, LGALS3, LGALS4, LGALS9, LGMN, LHPP, LIFR, LILRA5, LILRA6, LILRB1, LILRB2, LILRB4, LMOD1, LPL, LPO, LRG1, LRIG1, LRP11, LRRN1, LRTM2, LTA4H, LTBP2, LTBP3, LTBR, LXN, LY9, LY96, LYPD3, LYPD8, LYVE1, MAMDC2, MAMDC4, MANSC1, MATN3, MCAM, MDK, MEPE, MERTK, MFAP4, MFAP5, MFGE8, MIA, MILR1, MME, MMP10, MMP12, MMP3, MMP7, MRC1, MSR1, MUC13, MUC2, MVK, MXRA8, MYBPC1, MYL11, MYL3, MYOM2, MZB1, NAGK, NAGPA, NBL1, NCAN, NCR1, NCR3LG1, NCS1, NDUFS6, NECTIN2, NECTIN4, NEFL, NELL1, NFASC, NGFR, NHLRC3, NIT1, NME3, NOS1, NOTCH1, NOTCH2, NPC2, NPDC1, NPHS1, NPPB, NPTXR, NPY, NRCAM, NRP1, NT5C1A, NTRK2, NXPH3, OBP2B, OCLN, OGN, OLFM4, OMD, OMG, OSCAR, OSMR, PADI2, PALM, PALM2AKAP2, PCDH1, PCDH12, PCDH17, PCDH7, PCDHB15, PCOLCE, PCSK9, PDCD1, PDCD1LG2, PDGFRA, PDZK1, PEAR1, PEPD, PGF, PHLDB1, PHOSPHO1, PI3, PIGR, PIK3IP1, PILRA, PILRB, PINLYP, PKD1, PLA2G10, PLA2G15, PLA2G1B, PLA2G7, PLAUR, PLB1, PLXNB2, POF1B, PON1, PON3, PPP1R14D, PPY, PRAP1, PRCP, PRDX2, PRDX6, PREB, PRG2, PRSS27, PRSS53, PRSS8, PSAP, PSG1, PSPN, PTGDS, PTH1R, PTK7, PTPRB, PTPRC, PTPRH, PTPRK, PTPRM, PTPRR, PTX3, PVR, PYY, QPCT, QSOX1, RAB6A, RARRES1, RARRES2, RBFOX3, RBKS, RBP2, RBP5, RBP7, REG1A, REG1B, REG3A, REG4, RELT, REN, RET, RETN, RGMA, RGMB, RNASE1, RNASE10, RNASE4, RNASE6, RNASET2, RNF149, ROBO1, ROBO4, ROR1, RTN4R, S100A14, S100P, SCARA5, SCARB2, SCARF1, SCARF2, SCG2, SCG3, SCGN, SDC1, SDC4, SEL1L, SELE, SEMA3F, SEMA4C, SEMA7A, SEPTIN8, SERPINA6, SERPINF1, SERPINI1, SETMAR, SFRP1, SFTPA2, SHISA5, SIAE, SIGLEC1, SIGLEC10, SIGLEC5, SIGLEC6, SIGLEC7, SIGLEC8, SIRPA, SIRPB1, SIT1, SLAMF1, SLAMF7, SLAMF8, SLC39A14, SLITRK1, SLITRK2, SLITRK6, SMAD5, SMOC1, SMOC2, SMPD1, SMPDL3A, SNAPIN, SNCA, SNCG, SNED1, SORCS2, SPINK1, SPINK4, SPINT1, SPINT2, SPOCK1, SPON1, SPON2, SSH3, ST13, STC1, STC2, SUSD4, TACSTD2, TAFA5, TCL1A, TCN2, TCOF1, TDO2, TEK, TFF1, TFF2, TFF3, TFRC, TGFA, TGFBI, TGFBR2, TGFBR3, TGOLN2, THBD, THBS2, THOP1, THY1, TIE1, TIGIT, TIMP1, TIMP4, TINAGL1, TLR1, TMPRSS15, TNF, TNFRSF10A, TNFRSF10B, TNFRSF10C, TNFRSF11A, TNFRSF11B, TNFRSF12A, TNFRSF13B, TNFRSF13C, TNFRSF14, TNFRSF19, TNFRSF1A, TNFRSF1B, TNFRSF21, TNFRSF4, TNFRSF6B, TNFRSF8, TNFRSF9, TNFSF10, TNFSF11, TNFSF12, TNFSF13, TNFSF8, TNXB, TPK1, TPMT, TPP1, TPPP3, TREML2, TSHB, TTR, TXNDC5, ULBP2, UMOD, UROD, VASN, VCAM1, VEGFA, VEGFD, VMO1, VSIG10, VSIG2, VSIG4, VSNL1, VSTM2L, VTCN1, VWC2, VWF, WFDC2, WIF1, WNT9A, XCL1, XG, XPNPEP2, YAP1, YOD1
Column: 41467_2025_64634_MOESM4_ESM.xlsx-Fig_2a-d-Proteins

Genes (665): ACP1, ACP5, ACTA2, ACVRL1, ADA2, ADAM12, ADAM15, ADAM23, ADAM9, ADAMTS13, ADAMTS8, ADGRB3, ADGRE2, ADGRE5, ADGRG1, ADGRG2, ADM, AFM, AFP, AGR2, AGRN, AGRP, AHNAK2, AHSG, AK1, ALDH1A1, AMBP, AMY2A, AMY2B, ANG, ANGPTL3, ANGPTL4, ANKRD54, ANPEP, ANXA1, ANXA10, ANXA4, ANXA5, AOC3, APCS, APLP1, APOA2, APOA4, APOC1, APOD, APOL1, APOM, AREG, ARG1, ARHGAP1, ARHGEF5, ART3, ASGR1, ASGR2, ATRAID, AXL, B2M, B3GNT7, B4GALT1, B4GAT1, BAMBI, BCAN, BCL2L11, BLMH, BLVRB, BMPER, BOC, BPIFB2, BSG, BTN2A1, BTN3A2, C1QA, C1QL2, C1QTNF1, C2, C7, C8B, C9orf40, CA1, CA12, CA2, CA6, CA9, CALB2, CALCA, CAT, CBLN4, CCL11, CCL14, CCL15, CCL20, CCL21, CCL25, CCL26, CCL27, CCL3, CCL7, CCL8, CCN1, CCN3, CCN4, CCN5, CCS, CD109, CD14, CD160, CD163, CD164, CD1C, CD207, CD27, CD274, CD276, CD28, CD300A, CD300C, CD300E, CD300LF, CD300LG, CD302, CD4, CD46, CD48, CD5, CD55, CD59, CD7, CD74, CD79B, CD83, CD86, CD8A, CD99, CDH1, CDH15, CDH17, CDH2, CDH3, CDHR5, CDSN, CEACAM21, CELA2A, CELA3A, CES1, CFD, CFP, CGA, CGREF1, CHAD, CHCHD10, CHGA, CHGB, CHI3L1, CHIT1, CHRDL1, CHRDL2, CILP, CKAP4, CKB, CLEC14A, CLEC1A, CLEC3B, CLEC4D, CLEC7A, CLMP, CNTN5, COL18A1, COL1A1, COL4A1, COL6A3, COLEC12, COMP, CPA1, CPA2, CPB1, CPB2, CPE, CPM, CPOX, CPXM2, CREG1, CRH, CRHBP, CRIM1, CRISP2, CRISP3, CRTAC1, CRTAM, CSF1, CST3, CST7, CTHRC1, CTRB1, CTRC, CTRL, CTSF, CTSL, CTSO, CTSS, CTSV, CTSZ, CX3CL1, CXADR, CXCL16, CXCL17, CXCL9, DCBLD2, DCN, DCXR, DDI2, DDR1, DKK4, DKKL1, DLL1, DMD, DMP1, DNER, DNPH1, DPEP1, DPP4, DPP6, DPY30, DRAXIN, DSC2, DSG2, DSG4, DTNB, ECE1, EDA2R, EDN1, EFCAB14, EFEMP1, EFHD1, EFNA1, EFNA4, EFNB2, EIF5A, ELN, ENO3, ENPP5, EPHA1, EPHA2, EPHB4, EPHB6, EPO, EPS8L2, ERBB2, ERP44, ESAM, F2, FABP1, FABP2, FABP3, FABP4, FAM3B, FAM3C, FAM3D, FAS, FBLN2, FCER2, FCN2, FCRL6, FGF16, FGF23, FGF5, FGFBP1, FGFBP2, FGFBP3, FGFR2, FGL1, FHIT, FLRT2, FN1, FOLR2, FSTL1, FSTL3, GALNT2, GALNT3, GAS2, GAS6, GASK1A, GCG, GCNT1, GDF15, GET3, GFOD2, GFRA1, GFRA2, GGT5, GH1, GHR, GHRL, GID8, GIMAP7, GIMAP8, GLOD4, GM2A, GNPDA2, GOLM2, GOT1, GP2, GPA33, GPC5, GPNMB, GPR37, GRN, GSN, GSR, GSTA1, GUCA2A, GUSB, GYS1, GZMB, HADH, HAVCR1, HAVCR2, HBQ1, HEPH, HGS, HPGDS, HRC, HSD11B1, HSPB6, HSPG2, HYAL1, HYOU1, ICAM2, IFNGR1, IGF1R, IGFBP2, IGFBP3, IGFBP4, IGFBP6, IGFBP7, IGFBPL1, IGSF8, IL10, IL10RB, IL12B, IL12RB1, IL15, IL15RA, IL17A, IL17C, IL17RB, IL18BP, IL18R1, IL19, IL1R1, IL2RA, IL33R, IL4R, IL5RA, IL6, IL6ST, IMMT, IMPA1, INHBB, INSL5, ISM2, ITGA11, ITGA2, ITGA6, ITGAV, ITGBL1, ITIH3, JAM2, KIAA2013, KIRREL2, KLB, KLK11, KLK12, KLK13, KLK4, KLK7, KLKB1, KLRB1, KLRD1, KRT19, KYAT1, KYNU, LAG3, LAIR1, LAMP1, LAYN, LBP, LCN15, LCN2, LDLR, LEPR, LETM1, LGALS3, LGALS4, LGALS9, LHPP, LIFR, LILRA5, LILRB4, LMNB2, LMOD1, LRG1, LRIG1, LRP11, LRRN1, LRTM2, LTA4H, LTBP2, LTBR, LXN, LY9, MAMDC2, MANSC1, MASP1, MATN3, MCAM, MDH1, MDK, MEP1B, MEPE, MERTK, MIA, MMP10, MMP12, MMP3, MMP7, MNDA, MRC1, MSR1, MUC13, MYBPC1, MYL3, NAAA, NBL1, NCAM1, NCAN, NCR1, NCR3LG1, NCS1, NECTIN2, NECTIN4, NEFL, NELL1, NELL2, NFASC, NGFR, NIT1, NOS1, NOTCH1, NPC2, NPDC1, NPHS1, NPM1, NPPB, NPTXR, NPY, NRCAM, NRP1, NXPH3, OCLN, OGN, OMD, OMG, OSMR, PALM, PALM2AKAP2, PCDH1, PCDH17, PCDHB15, PCOLCE, PDCD1, PDCD1LG2, PDGFRA, PEPD, PGF, PHLDB1, PHOSPHO1, PHYKPL, PI3, PIGR, PIK3IP1, PILRA, PILRB, PINLYP, PLA2G10, PLA2G1B, PLA2G7, PLAT, PLAU, PLAUR, PLB1, PLPBP, PLXNB2, POF1B, PON1, PON3, PPCDC, PPP1R14D, PPY, PRAP1, PRCP, PRDX2, PRDX6, PREB, PRG2, PRL, PROCR, PRRT3, PRSS2, PRSS27, PRSS53, PRSS8, PSAP, PSG1, PSMD9, PSME1, PSPN, PTGDS, PTH1R, PTK7, PTPRF, PTPRH, PTPRR, PTPRZ1, PTX3, PYY, QDPR, QPCT, RAB6A, RAD23B, RBFOX3, RBKS, RBP2, REG1A, REG1B, REG3A, REG4, RELT, REN, RETN, RIGI, RNASE1, RNASE4, RNASE6, RNASET2, RNF149, RTN4R, S100A14, S100A4, S100P, SCARA5, SCARB2, SCARF2, SCG2, SCGN, SDC4, SEL1L, SEMA3F, SEMA4C, SEMA7A, SEPTIN8, SERPINF1, SERPINI1, SETMAR, SFTPA2, SHISA5, SIGLEC1, SIGLEC10, SIGLEC6, SIGLEC8, SIRPA, SIRPB1, SLAMF1, SLAMF7, SLAMF8, SLC39A14, SLITRK1, SLITRK2, SLITRK6, SMAD5, SMOC1, SMOC2, SMPDL3A, SNCA, SNCG, SORCS2, SORD, SPINK1, SPINK4, SPINT2, SPOCK1, SPON1, SPON2, SPRR3, ST13, STC2, TACSTD2, TAFA5, TCL1A, TCN2, TDO2, TEK, TFF1, TFF2, TFF3, TFRC, TGFA, TGFBI, TGFBR2, TGOLN2, THBD, THOP1, THY1, TIMP1, TIMP2, TIMP4, TINAGL1, TMPRSS15, TNF, TNFRSF10A, TNFRSF10B, TNFRSF10C, TNFRSF11A, TNFRSF11B, TNFRSF12A, TNFRSF13B, TNFRSF14, TNFRSF19, TNFRSF1A, TNFRSF1B, TNFRSF21, TNFRSF4, TNFRSF6B, TNFRSF8, TNFRSF9, TNFSF10, TNFSF11, TNFSF12, TNFSF13, TNXB, TPMT, TPP1, TSHB, TXNRD1, ULBP2, UMOD, UROD, VASN, VCAM1, VEGFA, VEGFD, VSIG2, VSIG4, VSNL1, VTCN1, VWC2, WDR46, WFDC2, WFIKKN1, WIF1, WNT9A, XCL1, XG, XPNPEP2, YAP1, YOD1
Column: 41467_2025_64634_MOESM4_ESM.xlsx-Fig_2a-d-Proteins_1

Genes (460): ACTA2, ACVRL1, ACY1, ADA2, ADAM12, ADAM23, ADAM9, ADAMTS13, ADGRG2, ADH1B, ADH4, ADIPOQ, ADM, AFM, AFP, AGR2, AHNAK2, AHSG, AKR1B10, ALDH1A1, AMBP, AMOT, ANGPTL4, ANPEP, ANXA1, ANXA10, ANXA5, AOC3, APOA2, APOA4, AREG, ARG1, ART3, ASAH2, ASGR2, ATRAID, ATRN, AXL, B2M, B4GALT1, BAMBI, BCAN, BCHE, BCL2L11, BOC, BPIFB2, BSG, BTN2A1, BTN3A2, C19orf12, CA12, CA9, CALB2, CALCA, CBLN4, CCDC80, CCL14, CCL15, CCL21, CCL25, CCN3, CCN4, CCN5, CCS, CD14, CD160, CD1C, CD207, CD27, CD276, CD28, CD300A, CD300C, CD300E, CD300LF, CD300LG, CD302, CD4, CD46, CD5, CD55, CD59, CD70, CD74, CD79B, CD83, CD93, CD99, CD99L2, CDH1, CDH3, CDHR2, CDHR5, CDSN, CELA2A, CELA3A, CES1, CGA, CGREF1, CHAD, CHCHD10, CHGA, CHGB, CHI3L1, CHRDL1, CKAP4, CKB, CLEC14A, CLEC1A, CLEC3B, CLEC7A, CLMP, CNTN5, COL18A1, COL1A1, COL4A1, COL6A3, COLEC12, CPA1, CPA2, CPB1, CPOX, CPQ, CPXM2, CREG1, CRIM1, CSF1, CST3, CTHRC1, CTRB1, CTRC, CTRL, CTSB, CTSL, CTSV, CX3CL1, CXADR, CXCL16, CXCL9, DCBLD2, DCN, DCXR, DKK4, DLL1, DPEP1, DRAXIN, DSC2, DSG2, DTX3, ECE1, EDA2R, EDN1, EFCAB14, EFEMP1, EFHD1, EFNA1, EFNA4, EFNB2, ELN, ENAH, ENO3, EPHA1, EPHA2, EPHB4, EPHB6, ERBB2, ESAM, F3, FABP1, FABP2, FABP3, FABP4, FAM3B, FAM3C, FAM3D, FBLN2, FCN2, FGF16, FGF5, FGFBP1, FGL1, FLRT2, FOLR2, FSTL1, FSTL3, FTCD, FUOM, FURIN, FUT1, GALNT2, GAS2, GDF15, GFRA1, GHR, GID8, GIMAP8, GM2A, GOT1, GPC1, GPC5, GPNMB, GPR37, GRN, GSTA1, GSTA3, GUCA2A, GUSB, GZMB, HAVCR1, HAVCR2, HEPH, HGS, HLA-E, HRC, HSPB6, HSPG2, HYOU1, IFNGR1, IGFBP1, IGFBP2, IGFBP3, IGFBP4, IGFBP6, IGSF9, IL10, IL10RB, IL12RB1, IL15, IL17A, IL17C, IL17RB, IL18BP, IL19, IL1R1, IL2RA, IL33R, IL4R, ITGA6, ITIH3, JAM2, KLK11, KLK4, KLK7, KLRB1, KLRD1, KRT19, KYNU, LAG3, LAIR1, LAYN, LCN15, LCN2, LEPR, LGALS3, LGALS4, LGALS9, LIFR, LILRA5, LILRB4, LMNB2, LMOD1, LPL, LRG1, LRIG1, LRP1, LRRN1, LRTM2, LTBP2, LTBR, LY6D, MAMDC2, MAN2B2, MANSC1, MASP1, MCAM, MDK, MERTK, MFAP5, MMP12, MMP3, MMP7, MRC1, MUC13, MYBPC1, NBL1, NCAN, NCR1, NCR3LG1, NCS1, NECTIN2, NECTIN4, NEFL, NELL1, NIT1, NOS1, NPC2, NPDC1, NPHS1, NPPB, NRP1, OCLN, OGN, OMG, PALM, PALM2AKAP2, PCBD1, PCDHB15, PDCD1LG2, PDGFRA, PEPD, PGF, PHLDB1, PHOSPHO1, PHYKPL, PI3, PIK3IP1, PILRA, PILRB, PINLYP, PLA2G10, PLA2G1B, PLA2G7, PLAT, PLAUR, PLXNB2, PNLIP, POF1B, PON1, PPCDC, PPP1R14D, PRDX2, PRG2, PRL, PROCR, PRRT3, PRSS27, PSG1, PTGDS, PTK7, PTPRF, PTPRN2, PTPRS, PTS, PYY, QDPR, QPCT, RAB6A, RBFOX3, RBKS, RBP2, REG1A, REG1B, REG3A, REG4, RELT, REN, RETN, RGMA, RGMB, RNASE1, RNASE6, RNASET2, RNF149, ROR1, RSPO3, S100P, SBSN, SCARA5, SCARB2, SCARF2, SCG2, SCGN, SCLY, SCRG1, SDC4, SEL1L, SEMA3F, SEMA4C, SEPTIN8, SERPINI1, SHBG, SHISA5, SIGLEC1, SIGLEC10, SIGLEC6, SIRPA, SIRPB1, SLAMF8, SLC39A14, SLITRK2, SLITRK6, SMOC2, SMPDL3A, SNCG, SORCS2, SORD, SPINK1, SPINK4, SPINT2, SPOCK1, SPON1, SPON2, SSC4D, ST13, STC2, SUSD5, TACSTD2, TAFA5, TCL1A, TCN2, TDO2, TFF1, TFF2, TFF3, TGFA, TGFBI, TGFBR2, TGFBR3, TGOLN2, THBD, THOP1, THY1, TIMP4, TINAGL1, TMED4, TNC, TNFRSF10A, TNFRSF10B, TNFRSF11A, TNFRSF12A, TNFRSF13B, TNFRSF14, TNFRSF19, TNFRSF1A, TNFRSF1B, TNFRSF21, TNFRSF4, TNFRSF6B, TNFRSF8, TNFRSF9, TNFSF12, TNFSF13, TSHB, TXNRD1, ULBP2, UMOD, UPB1, UROD, VASN, VCAM1, VSIG2, VSIG4, VSNL1, VWC2, WFDC2, WNT9A, XG, XPNPEP2, YAP1, YOD1
Column: 41467_2025_64634_MOESM4_ESM.xlsx-Fig_2a-d-Proteins_2

Paper: PMC12578989 (part 1 of 2)
